Paper: PMC5741695
Gene lists read by software from the paper's tables and supplementary files (Rummagene). Names were converted to human gene symbols, whatever the organism studied; row order is not kept.

Column: fimmu-08-01771.nxml--Antibody
Caption: into two sterile 50 ml polypropylene (Falcon) tubes containing 300 µl of sterilized Heparin (**1**)  Monoclonal antibody panelCD8CD19CD28CD56CD3CD45RACD14CD27CD45CD4
Genes (8): CD14, CD19, CD27, CD28, CD4, CD8A, NCAM1, PTPRC
